Gene lists read by software from the paper's tables and supplementary files (Rummagene). Names were converted to human gene symbols, whatever the organism studied; row order is not kept.

Genes (9): BAG6, C3, C5, GPANK1, KRT1, KRT3, KRT5, PRB3, XPR1
Column: foods-12-03676.nxml--Sample
Caption: the texture-modified foods treated with different types and concentrations of hydrocolloids are presented in **Table 2**  Texture profile analysis of texture-modified foods treated with various hydrocolloidsRichese® (Ref. sample)A1A3A5C1C3C5G1G3G5K1K3K5X1X3X5

Paper: PMC10572211
